Paper: PMC12831199
Gene lists read by software from the paper's tables and supplementary files (Rummagene). Names were converted to human gene symbols, whatever the organism studied; row order is not kept.

Column: joces-139-264236-s1.pdf-14-FAS2
Genes (11): MED14 WDR26 TAX1BP3 MED19 SLC12A7 TAF2 PRPF19 EXOC7 DPH2 MAP2K1 MNS1
